Paper: PMC6971292
Source: Rummagene, which extracts columns of genes from supplementary tables. Genes are given as human symbols even where the study used another organism, and not in the table's order.

Column: 41467_2020_14330_MOESM12_ESM.xlsx-Supplementary_figure_5c-f-Unnamed_1
Genes (9): F12, MAMLD1, F10, F5, ATP5PF, F8, F9, F11, F2
